Source: Rummagene, which extracts columns of genes from supplementary tables. Genes are given as human symbols even where the study used another organism, and not in the table's order.

Genes (10): GGTLC1, NPY4R2, CHAC1, NOS1, NLRP2B, SLC7A11, SNCAIP, HMOX1, TMEM100, ACTB
Column: fnmol-18-1512727.nxml-Table_1-Gene_symbol

Genes (18): NPY2R, VEGFD, GFRA2, BDKRB2, PROKR2, KCNJ8, BDKRB1, CXCL12, ABCC8, SLC5A7, KCNJ11, CHGB, ADAMTS1, HTR1E, CHGA, INSM2, ASCL1, DBH
Column: fnmol-18-1512727.nxml-Table_3-Gene_symbol

Genes (43): CHRNB3, CXCL6, KCNJ6, TAC1, ARC, MC2R, HSPA1B, SLC7A11, GGTLC1, APOA4, ELANE, SCN4A, IL5, HMOX1, CYP2B6, NQO1, HSPA1A, GABRA2, MT1H, HSPA8, APOC3, PLA2G2A, CRH, CALCA, CASP12, PPP1R15A, LEP, OPRK1, TPH2, GABRA5, GABBR2, HCRTR2, IL10, HTR1A, MT1B, CRP, IL3, CRHR2, PENK, DRD5, CYSLTR1, HSPA1L, DDIT3
Column: fnmol-18-1512727.nxml-Table_4-Gene_symbol

Paper: PMC12238756
